Paper: PMC9986540
Source: Rummagene, which extracts columns of genes from supplementary tables. Genes are given as human symbols even where the study used another organism, and not in the table's order.

Column: Table_2.xlsx-Sheet1-gene
Caption: Click here for additional data file
Genes (70): CBX7, IL1A, CAV1, SIX1, TRPM8, TACC3, SLC13A3, CBX8, CPEB1, NFE2L2, CDKN2A, SLC16A7, HEPACAM, TP63, TXN, SIK1, NR2E1, AKR1B1, CDK1, E2F1, ITGB4, BAG3, CDK18, ID4, DLX2, FOXM1, WNT2, RNASEL, AXL, MAPK12, EPHA3, TLR3, HK3, WNT16, PTTG1, TGFB1I1, AURKA, IRF7, CDKN1C, TFAP4, SGK1, ENDOG, SOX2, ASPH, GATA4, CENPA, TBX2, MATK, MYC, NOX4, MAST1, SORBS2, ID1, ZMAT3, YAP1, DUSP3, EZH2, TERT, FOS, MYLK, MMP9, SOX5, HJURP, STK32C, GNG11, NTN4, ADCK5, ETS2, BTG3, LGALS3

Column: Table_1.xlsx-Sheet1-gene_name
Caption: Atlas (TCGA) database and Gene Expression Omnibus (GEO) database. The profiles of SRGs ( **Table S1**)  Click here for additional data file
Genes (277): HRAS, MDH1, MAP2K1, UBTD1, NR2E1, SOCS1, TGFB1I1, IL1A, TFDP1, PROX1, HIVEP1, BRD7, EWSR1, TACC3, AGT, WNT2, PDCD10, CCN1, RSL1D1, IGFBP5, NFE2L2, SENP7, MAPKAPK5, SORBS2, GNG11, BLK, BAG3, WWP1, SERPINE1, IRF3, TP53, ZFP36, MXD4, ETS1, HSPA5, SPIN1, HDAC1, POU5F1, SIK1, RUVBL2, CPEB1, SELENOH, CAV1, MCRS1, SOX5, ING2, LIMK1, IRF5, USP1, SMG1, KSR2, MAGOHB, CBX7, BLVRA, STK40, VENTX, WNT16, LGALS3, ZMAT3, BHLHE40, HMGB1, MAPK12, CDK1, PATZ1, IFNG, ASF1A, SENP1, CDKN1A, TOP1, KDM4A, MAP3K7, MAP3K6, MOB3A, MAGEA2, MORC3, DLX2, ID4, ATM, POT1, G6PD, MAP4K1, PPM1D, FOS, HJURP, IRF7, EPHA3, EZH2, BRAF, YPEL3, SMARCA4, TNFSF13, IGFBP1, ALOX15B, CDKN2A, HEPACAM, E2F1, AXL, HSPB2, AURKA, TPR, ASPH, PCGF2, FBXO31, ENDOG, BMI1, CSNK2A1, FASTK, MYC, IGFBP6, MYLK, XAF1, RAD21, CENPA, SMARCB1, PSMB5, PTTG1, TYK2, PPM1B, PRKCD, TXN, PDZD2, P3H1, CDKN1B, SFN, ATF7IP, YAP1, SIRT6, FXR1, SNAI1, VEGFA, GLB1, DPY30, PML, CCND1, KDM5B, TMSB4X, CXCL1, HDAC4, MARCHF5, ITPK1, PIK3R5, NADK, MAP2K3, ARPC1B, PIM1, RBP2, DEK, SOX2, MMP9, MAP2K7, SMURF2, ABI3, FOXM1, NEK6, FOXO3, CHEK1, ITGB4, MATK, CDKN2AIP, NINJ1, CAVIN1, RUNX1, SGK1, GATA4, DHX9, ITSN2, BTG3, TRIM28, WT1, SENP2, ETS2, TLR3, SLC13A3, MVK, AR, CDK6, PIAS4, RNASEL, TERF2, ACLY, ITPKB, PAK4, PRMT6, CXCL8, PNPT1, TP63, NUAK1, PMVK, NOX4, MAD2L1, ID1, ZNF148, SRC, NEK4, ING1, SIRT1, DUSP16, SYK, CEBPB, STK32C, PRPF19, WRN, PDIK1L, DUSP3, MCL1, MAGOH, SPOP, TBX2, AAK1, RBX1, EHF, CDKN2B, LATS1, PSMD14, NOTCH3, LIMA1, HK3, PDPK1, TFAP4, LEO1, NTN4, IGFBP3, TRPM8, RAF1, PLA2R1, NEK1, RB1, PIK3C2A, CSNK1A1, CTNNAL1, KCNJ12, CDK4, SOD1, MECP2, BRCA1, CIP2A, RPS6KA6, MAST1, SRSF1, STAT5B, MAPK14, CDK18, MAP2K6, PEX19, TXNIP, OTX2, SLC16A7, AKT1, TERT, PEBP1, DDB2, PRKCH, MAP2K2, ADCK5, CKB, BCL6, GKN1, PBRM1, TNFSF15, SUPT5H, CBX8, NANOG, SIN3B, SP1, NDRG1, GAPDH, PKM, AKR1B1, SREBF1, DGCR8, ERRFI1, DHCR24, CDKN1C, CDK2AP1, GRK6, KL, SIX1

Column: fimmu-14-1126902.nxml--Gene
Caption: determined 8 hub genes and their regression coefficients in the prognostic risk model ( **Table 2**)  The senescence effects of corresponding coefficients of 8 hub genes in this risk modelADCK5BAG3CENPAFOXM1LGALS3MAPK12NOX4TFAP4
Genes (8): MAPK12, LGALS3, CENPA, NOX4, ADCK5, BAG3, FOXM1, TFAP4
